Paper: PMC11415849
Source: Rummagene, which extracts columns of genes from supplementary tables. Genes are given as human symbols even where the study used another organism, and not in the table's order.

Column: BLOODA_ADV-2024-013255-mmc1.pdf-0-Gene
Genes (35): BCORL1, NPM1, PHF6, BCOR, CSF3R, MPL, PTPN11, DDX41, ANKRD26, ELANE, IDH2, ETNK1, SETBP1, DNMT3A, SH2B3, CALR, ASXL1, RUNX1, RAD21, PPM1D, KDM6A, JAK2, NF1, EZH2, BRAF, IDH1, KIT, NRAS, FLT3, CEBPA, CBL, GATA1, ETV6, GATA2, KRAS

Column: BLOODA_ADV-2024-013255-mmc1.pdf-1-SF3B1
Genes (12): U2AF1, TERT, SMC3, STAT3, WT1, TP53, SRSF2, TET2, SRP72, UBA1, ZRSR2, STAG2
